Paper: PMC1187880
Source: Rummagene, which extracts columns of genes from supplementary tables. Genes are given as human symbols even where the study used another organism, and not in the table's order.

Column: 1471-2407-5-86-S3.xls-Sheet1-SYMBOL
Caption: MPSS in LNCaP cells. Lists of the genes that are "unique" to C4-2 [see **Additional file 3**]  Additional File 3C4-2 specific genes. Genes determined to be unique to C4-2 cells by Affymetrix signal and MPSS tpm. Gene expression was tested by RT-PCR, and PLD1, ACAS2L, CA1, ITM2A, CA9, CARD14, GPR54 were detected in C4-2 and not in LNCaP. Columns contain the following data: GeneID (NCBI GeneID), X_S (Affymetrix raw signal), X_tpm (MPSS tpm), X_RT (RT-PCR result, positive + or negative -), where X = cell line. Cell lines are labeled as follows: LN = LNCaP and C42 = C4-2  Click here for file
Genes (29): NR2F1, CYB5R2, ACSS1, GCG, SPART, TFR2, S100A10, KISS1R, PDZK1IP1, MYLK, ARG1, RND3, CA1, DHRS3, TSLP, PLD1, KCNJ3, NEURL1, ENTPD5, CTAG2, GPC3, PHLDA1, ITM2A, CA9, CTAG1B, ADAMTSL3, PHF11, PCDH7, CARD14

Column: 1471-2407-5-86-S4.xls-Sheet1-SYMBOL; 1471-2407-5-86-S1.xls-Sheet1-LNCaP_Genes
Caption: the genes that are "unique" to C4-2 [see Additional file 3] and LNCaP [see **Additional file 4**]  Additional File 4LNCaP specific genes. Genes determined to be unique to LNCaP cells by Affymetrix signal and MPSS tpm. Gene expression was tested by RT-PCR, and ETV1, PAK1, EPHA7, HELLS, were detected in LNCaP and not in C4-2. Columns contain the following data: GeneID (NCBI GeneID), X_S (Affymetrix raw signal), X_tpm (MPSS tpm), X_RT (RT-PCR result, positive + or negative -), where X = cell line. Cell lines are labeled as follows: LN = LNCaP and C42 = C4-2  Click here for file
Genes (54): JAM3, CPS1, PARD3B, SCAF4, ZNF555, ZSCAN5A, CNTNAP2, ZSWIM8, DNAJC15, SPHK2, SORBS2, GBP3, NECTIN2, JAKMIP1, NRG3, TWIST1, CLSPN, PCLO, PAK1, DNAAF9, IGFBP3, ID1, MYBBP1A, FAXC, PCDH11Y, BCL2, GALNS, MAP3K13, PCDHB2, EPHA7, TSPAN5, NEFL, NPTXR, MBNL2, DDO, ADAM2, GRB14, ZNF77, COL5A2, MAP1LC3A, PCDH11X, MCF2L, HELLS, PCDHB5, TMEM132A, PRMT7, PHKA2, ETV1, CHST10, COPS7B, CPNE2, OR51E2, DTNA, SERAC1

Column: 1471-2407-5-86-S1.xls-Sheet1-C4-2_Genes
Caption: 42C for 1 h followed by 5 min at 94C. Primers for PCR [see **Additional file 1**]  Additional File 1PCR primer sequences. Nucleic acid sequences of PCR primer pairs for C4-2 specific, LNCaP specific, and MPSS zero genes  Click here for file
Genes (29): CA1, KCNJ3, ENTPD5, KISS1R, DHRS3, CA9, TFR2, CTAG1B, GPC3, ARG1, CYB5R2, ITM2A, PHLDA1, CTAG2, PCDH7, ACSS1, MYLK, NR2F1, NEURL1, RND3, S100A10, PDZK1IP1, PRG3, PHF11, PLD1, GCG, CARD14, TSLP, ADAMTSL3

Column: 1471-2407-5-86-S1.xls-Sheet1-MPSS_zero_primers
Genes (8): GALC, ZNF625, TRPV6, FASTKD4, SLC4A11, ZNF385B, FOXQ1, UGT8
